Source: Rummagene, which extracts columns of genes from supplementary tables. Genes are given as human symbols even where the study used another organism, and not in the table's order.

Genes (6): C2, C3, C4A, C5, C6, C7
Column: plants-12-04183.nxml--No
Caption: using a total of 28 peach resources, including a rootstock, 7 domesticated peach resources (**Table 2**)  Characteristics of peach cultivars for evaluationC1C2C3C4C5C6C7C8

Paper: PMC10747498
